Paper: PMC11616607
Gene lists read by software from the paper's tables and supplementary files (Rummagene). Names were converted to human gene symbols, whatever the organism studied; row order is not kept.

Column: mmc3.pdf-10-Unnamed_2
Genes (17): IRF3, FOS, MAZ, JUND, TFDP1, ZEB1, ETV7, BATF3, RELA, TWIST2, ETV3L, EGR1, CREB3, E2F1, STAT2, JUNB, MYC
